Paper: PMC11550747
Source: Rummagene, which extracts columns of genes from supplementary tables. Genes are given as human symbols even where the study used another organism, and not in the table's order.

Column: main.nxml-Table_1-Genes
Genes (10): CAV1, COL1A1, COL1A2, COL2A1, ITGA5, MYL9, RAC2, SPP1, TNC, ZYX
